Paper: PMC12365075
Source: Rummagene, which extracts columns of genes from supplementary tables. Genes are given as human symbols even where the study used another organism, and not in the table's order.

Column: 41598_2025_15532_MOESM1_ESM.docx-1-Gene
Genes (54): ADAMTS16, APBA2, ARRDC4, ATP5MC2, BFSP2, BRI3BP, BRSK2, C5orf63, CAMK1D, CBLC, DBX2, DENND2D, DNMT3A, DOCK1, DPP6, EPCAM, F13A1, FAT1, FBXO17, GLDC, GRAMD1C, GRM7, HDAC4, KCNN3, KDM2B, MBP, MCF2L, MFHAS1, MKLN1, MMP14, NEURL4, NTSR1, PLEKHG5, PRDM16, PTPN6, RADIL, RARA, RPL39L, SAMD11, SH3BP2, SLC25A31, SMIM14, SMYD3, SPATC1L, STAG3, STK32C, SYMPK, TASOR2, TENM4, TNFRSF11A, TNS3, TTC6, TTC7B, ZNF665
